Source: Rummagene, which extracts columns of genes from supplementary tables. Genes are given as human symbols even where the study used another organism, and not in the table's order.

Genes (27): A2M ACTN1 ALB APOD APOE CAV1 CAVIN1 CCT5 CFH CP DES HNRNPC HP HPX HSPA5 HSPB1 HSPD1 LMNA MYLK P4HB PDIA3 PRDX2 PRDX4 PSMB4 PSMC3 RPLP2 UBA1
Column: jcm-08-00691.nxml--Gene_Symbol
Caption: (APOE) (spot6) and 60S acidic ribosomal protein P2 (RPLP2) (spot7) was significantly higher (>1.5-fold) (**Table 1**)  List of putative phosphoproteins with a significant different abundance in the leiomyoma compared to myometrium, as identified by mass spectrometryPDIA3ACTN1HSPA5RPLP2UBA1HPCPP4HBALBPRDX4HPXLMNAVINCHSPD1APOEA2MPRDX2HSPB1CO3PSMC3CCT5PSMB4CFHDYNC1/2CAV1HNRNPCPTRFAPODMYLKDES

Paper: PMC6572112
